Paper: PMC13395884
Gene lists read by software from the paper's tables and supplementary files (Rummagene). Names were converted to human gene symbols, whatever the organism studied; row order is not kept.

Column: Table_2.XLSX-Table_S3-Unnamed_1
Genes (643): NASP ARL3 RTEL1 TSHZ1 TSPAN1 TMEM69 KLHL24 MTERF4 TBPL2 PMF1 CEACAM4 DAG1 CCNT1 GNB1L FAM89B CBR1 NFASC CYP2A13 ADSL DNMT3B DEPP1 PDXK MEIS1 ICOSLG SERPINA12 PUM2 C17orf58 ZNF654 MAP3K4 CASP10 CERS2 TUT1 NOL10 VPS9D1 LMTK2 RAB7A KLK3 KRT6C VPS54 CHMP7 STARD6 KIFC3 RPL26 SUFU MPHOSPH6 ANXA8L1 COPRS ASCC2 LOXL2 ADGRG3 LRRN2 NSUN4 RAB44 GATAD1 HOXA2 RTP5 OSBPL7 CDKN2B ANGPT1 DGLUCY MAK ATM TBX1 VDR MCAT HELZ2 RASSF6 DRG2 DLX1 KIAA0513 LSP1 SEPTIN4 MYNN GDI2 CPAMD8 VPS53 MAP2K1 GPD1 HAUS4 BORA GNE NIBAN3 RETSAT BBX ZNF793 BEND3 INS FLAD1 TNFRSF10A ALB SLC22A1 DLX2 TESMIN ZDHHC7 MOAP1 JADE2 USP49 TBX3 RPL15 LMBR1L TNFRSF6B ZNF200 MACC1 CD44 ENKD1 NDUFA13 ZNF652 TTBK1 COMMD3 LMO4 TNFRSF12A MYL11 ANXA11 GAL3ST1 GPN3 ARVCF GDF7 FNDC11 PIK3C2B DALRD3 PHYKPL DFFA CLPTM1L SRSF1 RBKS SLC38A6 KLK2 CALHM5 ZYG11B CTBP2 WIPI1 ARNT ELMOD3 TMEM267 SIX4 ST3GAL5 NDUFS6 GPR37 KRT74 KRT76 PI16 PAIP1 LRRFIP1 GFY SACK1C CD68 MAPKAPK3 TMEM106C MRPL40 SLCO5A1 TPCN2 GRAMD1C C1QL4 SIRT2 NCOA4 RSPO2 L3MBTL3 GATA2 MAP4K1 SACK1H TREH PFDN5 MLLT11 NKD2 FOXO3 IRX4 SAXO1 CTU1 TET2 ZW10 TNFSF10 LTO1 PPA2 GRB10 HPGDS ALOX5 SEPTIN5 AKIP1 KLK4 FDPS SLC7A6 CDC42EP2 SLC2A4RG CDH24 KLF16 CFLAR GRHL1 TRADD TRAPPC1 RBM12 CUL9 COPS8 CALHM4 FAM135A MAP3K20 TAC1 QSER1 ZNF276 PPM1A METTL25B STC1 FNDC3B CLTC RPRD1B C14orf119 PRPF3 ST7 NEDD9 ADAM17 TSEN15 GNPNAT1 SLC25A36 H2AJ PLXDC1 BIRC2 KLHL6 FTH1 CXXC4 MTA3 TMEM17 DUSP6 SLC2A12 SLC22A2 SIVA1 RAB39A PRR12 KCTD10 SHC1 HSD11B2 CIAPIN1 MIPOL1 DRC7 RUVBL1 ZBTB16 ZNF236 MCM2 NPAT PF4 LCTL TRPM2 MYC SLC17A1 BYSL CLNS1A SETD7 USP20 ID2 MBD2 STC2 CPT1A RHOD POLI STXBP1 LDAH TMEM130 SPRYD7 GGCX CD33 PPTC7 MYCN TSSC4 NUCKS1 GTPBP3 TASOR2 SEC62 TOR1A GOLPH3L FBRSL1 CDK2AP2 MYO9B REV1 CCDC88C PEX14 DIS3L ZFP36L1 BCAS1 CALHM6 CHD3 PARP15 PIK3R3 H4C16 EHBP1L1 CLDN11 GEMIN4 PXMP2 SUPT4H1 FAM222A MRM3 CELF1 CDH1 ADGRG1 BNIPL NME9 MAP3K6 ZFP2 WBP1L LIF HEY1 TRAM1 SOD2 FAM162B SP4 BRD9 UBE2E2 IGF2R USP39 FAM131C NIF3L1 SERPINA3 TAX1BP1 NINL LRP10 IL2RA ATP6V0A4 TMCC1 ADAMTS3 PNLDC1 BUB1 CENPT ANLN PRRG2 GPS2 SOAT2 KRT78 IGF2 CASP8 PPP1R14A PDLIM5 DOC2B P2RY1 CHRNB1 PPFIBP2 RPS6KL1 KRT2 RAB13 CDC50B CYP4F22 BIK MORC3 THADA HAAO S100A7 ITGB8 RRP1B MYO5C JAG1 ECH1 SLK HOXA4 SYT15 CHMP2B CEP57L1 EIF2B5 ACTRT3 TTLL1 HIBADH PLPP2 LPA ORC4 SLC41A1 IL12RB1 SYVN1 HORMAD2 CENPS CREB5 HDLBP CSNK1G2 ERO1A MDM4 COL23A1 CLCNKB FST COL20A1 COX6B1 CORT CCDC54 CFAP44 TBC1D3K MRPS18A DPF2 ABCC5 NTRK1 ZNF664 SRL KRT3 TARS2 SOX13 ASCL2 R3HCC1 KRT18 TPD52L2 IQGAP2 MRPL52 POLH UQCR10 CABP4 GUCY2C SPINT2 RAB17 PPARD PPP1R7 KLF5 CBR3 LMX1B TMEM88 OARD1 MMP20 MAML3 SLC25A21 CDK9 PHF20 TAGAP IRS2 OSBPL5 MYEOV PCBP2 COX18 SRSF10 ZFP36L2 ZNF500 SIPA1L3 RCAN1 TTC6 SGSM3 UPK1A CD81 TMEM200A VIP TECPR1 MPO POU1F1 KRT6A TH PNOC WTAP IFT81 PDK1 SYNRG RAMP1 CHEK2 HPDL CCDC117 GPR179 DHX36 SUCNR1 FOXP4 ADRB1 BEST1 FERMT2 PRAG1 INAFM2 OMG FXR2 ADCY9 IRX5 POU5F1B TRAPPC10 EXPH5 FAM219A ARTN GARIN5A RYR1 ZNF318 PTRH1 SAV1 FADS3 PODXL2 ANKK1 SETDB1 ASCL1 CCDC102A NKX3-1 SCGB1D2 STIMATE RBM23 MAP3K11 ZNF354A TNS3 EFCAB13 SRSF5 ZNF217 SNX10 MTMR4 ETV2 FABP5 PAX9 ZBTB32 COL6A3 PRPH RASSF3 CDCA7 PPP4R3A PRTG ADAM20 PYGB PSMA7 FCRL5 RHEX DPEP1 FAM180B HOXD9 SYT9 BMF CHMP4C MRGPRF FDXACB1 PER1 CCNI PRL KLK1 EHBP1 UBALD1 SKAP2 C10orf53 TBPL1 KHDC4 TMPRSS2 LRRC36 TXN MECOM DCAF12 SMIM13 NPY4R UBE2R2 CHSY1 ID1 PRKCI KRT8 MAD1L1 SH2D3C LRSAM1 LRRC34 HNF1B TSPO CAMK2N2 SLC25A37 KICS2 CILK1 LSM14B TTC16 CRABP2 SPOP LGALS8 WBP11 CLDN5 TTLL12 AQP7 RIBC2 ACAT2 INSRR SYNJ2BP ZNRF3 PASK RAB29 ZNF84 ANXA2R ASH1L TCIRG1 DRD2 MLPH ITGA6 ARMC8 CDKN2A JOSD1 BCL2L11 ZBTB7B PACSIN3 TTLL6 ETV3 SLC50A1 DNASE2B CEACAM3 CDCA7L CREBBP FCGRT LAMB2 TRMT5 NTAN1 ACP3 KDM2A AGPAT3 USP28 RBBP5 SLC35G2 SATB1 SEPTIN12 CACNB3 C2orf68 AP1G1 CCND1 OVOL1 PACSIN1 GAL SIDT1 GALNT4 DUSP14 TERT MAB21L4 NGDN UBL4B BCL2L2-PABPN1 RCCD1 IGLON5 LRRC4B ZBTB4 RFX6 SMARCAD1 RAD9A NKX2-6 ANKRD17 ASNS SP7 LRRC73 NAB1 PHC3 ADAM21 KLHL27 ASB8 ACACA HTR3B ARHGAP23 TLR6 GPR19 TUBA1A RPL22L1 PYGO2 FOXC1 MMP14 TNS2 CIBAR2 EBF2 ZNF527 BUB1B ACTN4 ARHGEF38 TREM2 TMEM38A RUSC1 EIF3K HTR3A HNRNPAB S100A4 TACC1
